Paper: PMC8906905
Source: Rummagene, which extracts columns of genes from supplementary tables. Genes are given as human symbols even where the study used another organism, and not in the table's order.

Column: Table_1.xlsx-Sheet1-Gene_names
Caption: essential regulators of integrin compartmentalization and signal transduction. Through a mass spectrometry approach ( **Table S1**)  Click here for additional data file
Genes (855): DDX18, UBLCP1, ERH, ADAR, NDRG1, ATP5PD, PLAA, MSH2, EWSR1, VPS28, LSM14A, KRT8, PSPC1, TTF2, SEPTIN10, ESF1, RIOX1, SLMAP, TWF2, RPL13A, RBM12B, ISG15, KRT81, FAR1, RPS20, NEXN, RPL7, FIBP, MTHFD1L, CNN3, ARF3, HNRNPC, NT5DC2, SBDS, CTHRC1, SEC24D, RANBP1, PRSS3, ATP1B1, ARFGAP1, APMAP, TSPAN7, TMEM97, GSDMA, HLA-A, L2HGDH, CASP14, RAC2, APRT, MTAP, EIF3A, SLC9A6, REST, EIF4G1, TIMP1, SVIL, RPL7L1, CSTF2, RPL10A, CAD, DECR1, RNMT, AP2A2, VAMP2, PEPD, SUCLG1, TTN, MYEF2, EIF5A, RAB14, SFXN2, PSMB3, TUBG1, GEMIN4, CRKL, RPL27, PDLIM4, OAT, CALCOCO2, LSM5, RP9, SMC1A, ENO1, RRAGB, MCM6, UBA3, TCIRG1, JCHAIN, MTDH, EMP3, ASAH1, DIRAS2, GSDMD, LEMD2, CAPRIN1, RRAS, CWC22, NDUFB5, AFDN, SRP68, KRT5, DDX1, CANX, KMO, ILF2, CAT, DHX36, MT-CO1, EPB41L3, MAP2K3, ABT1, DAD1, KCNJ16, DHX38, EIF2AK4, DHFR, LDHB, PLIN3, FHL1, SSB, SEC61G, CD2AP, LANCL1, HSPA8, PARVA, CYRIB, SRPX, PFKM, COPA, CAPZA1, SPRR4, F5, C4B, MYO5B, GNAI3, CDC123, RCC2, LZTS2, MROH2A, BCLAF1, HMGB2, SPATA3, PSMB2, CLTA, NOP14, OCIAD2, OR2T8, CAPZA2, WNK2, RPS16, ARL2, KIF13B, SPOP, STMN1, ANP32A, CHTF18, ETFA, AURKB, SLF2, CCAR2, SNRPA1, PPP2R2A, SAMHD1, NME4, IRGM, SERPINF2, WDR26, BOP1, FASN, VCP, PRPS1, BAG6, FBL, RPS3A, CHD1, CD44, SNAP23, ACO1, ACTB, SPIN4, LAMB1, QPCTL, GC, RHEB, PTS, G6PD, BLMH, DDX56, CLIC4, FAU, NAP1L1, KLK7, ROGDI, GPI, MDK, PLEC, MICA, MSH6, TP53BP1, RPS27L, RPS15A, WARS1, SRSF3, PDHX, MYADM, LASP1, ALCAM, IRS4, RPL30, TARS1, GNAI1, UBA2, PRPF38B, RPS7, PRKAR2A, RBBP4, TNIK, YBX1, COL9A1, SPANXC, WDR12, SRP14, SRRT, EFCAB14, TGM2, TPM1, YWHAB, RIC8A, RPL22L1, FARSB, STK25, NAGK, RALA, CS, KNSTRN, MRPL3, RPS5, APOA4, CYP51A1, RPL23A, MPRIP, ACTN4, CCN1, PRDX5, GAPDH, RNF2, MYH9, RPS26, GLYR1, NEK7, PSMA4, LGALS1, KIF23, RIPOR1, CAPNS1, DDX54, ADH5, SRI, GSTP1, SNRPD1, KRT34, CA7, H2AJ, OGFR, MVP, NUP62, ABLIM3, SLC38A1, RPL17, SAP18, MYO18A, LYZ, EIF2AK2, CFL2, TUBAL3, RPS12, RAD21, HNRNPR, SFPQ, H3-3B, CORO7, PCMT1, PHGDH, RAD23B, TRIM33, RPL35, TTC27, CCT5, APOE, GALE, TCF20, ZFR, TK1, RAB18, CCT3, SNRPE, RPL11, PSMD1, GLS, PGAM5, GNG12, TOM1, FERMT2, MRPS17, SEC14L6, DOCK4, LSG1, DNASE1L1, HIP1, SRP72, PPP1CB, HARS2, JAK1, SRSF6, TSLIG3A, RPL36, APOBEC3B, FREM1, CMSS1, ST13, MOGS, GLIPR2, POLD1, ADD1, DHCR7, PCNA, SCARB2, PSME2, ZNF185, KIFC3, DDX3X, NIP7, MYCBP, DDX10, ARF6, PSMD11, TOP2B, NOL10, POLR2H, SCRIB, NQO1, EZR, ECH1, CFAP69, TM4SF1, HYOU1, HP1BP3, SERPINB12, HOOK3, RPL5, LIMCH1, DEK, ACAA2, GSDME, ATP5F1B, SKP1, RRP1B, YWHAE, SEPTIN9, RHOF, TPR, C8A, DDX27, RBFOX2, MTCH2, CBX3, PYGL, COMMD4, SSR3, UTP15, PDIA3, RPS10, PPL, NACA, FARSA, UBE2I, CSNK2A1, AGRN, RPL38, HLA-B, PARK7, RPL32, CCDC88A, TSPOAP1, PLXNB2, CLNS1A, COL11A2, U2AF1, CASP8, GPX1, PSMD8, WDR1, SPIN3, EPB41L2, RPL21, FHL2, RPN1, CENPV, DNAJB6, GFAP, ZNF527, SERPINA1, ACP1, ABHD17A, ROCK1, CDC37, YWHAZ, NAP1L4, PKP2, CENPE, PABPC4, PPP6C, PITPNB, CPSF4, PKN2, VIM, ACTN1, NUF2, CPNE3, TNRC6B, RAB10, GTPBP4, PYCR1, VWA3B, WDR74, ARL6IP5, CLTB, ALDH6A1, GPATCH4, TPD52, RIF1, PPIB, EVA1A, MCM4, NUDCD2, RTN4, SHROOM2, TALDO1, TUBB6, MKI67, ENAM, CTNNB1, SNRPN, FLOT1, PFKFB3, PFN1, RPL12, HNRNPD, COPB2, MAP3K20, WDR36, EHD1, RFC4, PARD3, MAP4, MAOA, IDH1, ITIH2, DNAJC9, SNRPD3, MDH2, RPS19, PEA15, BIRC2, MRPL49, ACIN1, RPL34, TRIM26, SEH1L, UBE2Z, PNPO, MRPL37, SDC4, SEC31A, DPY19L1, SCRN1, SNRPG, HM13, MAGOHB, RAB35, PON2, HBA2, VASP, NKRF, DDX5, LONRF2, HECW2, MFAP1, MTHFD1, PRAF2, KNL1, DDOST, APEH, GNPNAT1, COMT, FERMT3, CEBPB, MRE11, CDKAL1, ATP5MG, KRT77, OGDH, PDXK, DDX17, MCM7, EIF3K, ERLIN1, DLG5, SPRR2E, TBC1D4, NUDC, SPCS2, YWHAQ, RPS4X, ELOC, PURA, IMPDH2, EIF1AX, VAT1, FCF1, PKD2L1, AMY1A, PPIG, RPA1, MPST, CACYBP, LIMA1, CARHSP1, PRPSAP1, PXN, CSDE1, RBM8A, RPL35A, DDX21, SH2D3C, DCTN3, CEP192, TSN, TBCD, ACADM, WDR18, LRRFIP2, TPM3, RPS11, NUDT21, TBCB, LAMTOR1, RDH11, CFAP20DC, PPP3CA, ARHGEF1, CBX1, CSTB, RHOC, NXF1, RPL8, CDH2, RRM1, ARHGDIA, IPO8, IQGAP3, SSR1, APOC3, NUP85, FLG, FZD2, SCFD1, UBTF, TRMT112, FASTKD4, TMEM67, RPS13, RRM2B, IMMT, VDAC3, MYL6, API5, CCT6A, MLEC, MYG1, POF1B, RFTN1, PSME3, GPC1, RAB34, PIP4K2C, MYH14, YARS1, BLM, RSL1D1, ZNF333, IQGAP1, ETHE1, POLD3, RPLP1, STAU1, BSG, HNRNPM, TIA1, MT-CO2, PPP1CC, IFI16, CDC42, RALB, LSM3, LARS1, CKAP5, TUFM, ELAVL4, HDAC1, LCLAT1, ARL1, SERPINA12, HACD3, CARM1, MRPS9, SERPINC1, RBM15, HMGB1, FXR1, DSP, MYO6, PSIP1, HLA-C, PDHA1, RHCE, RPL28, UQCRC2, DCTN1, SIPA1L1, BIRC5, ARF5, S100A2, PROSER2, SP100, TPM4, NEMF, GALK1, NOL7, CCDC136, PSMD12, NUP160, CALML3, PACSIN3, LARP7, IMP4, ZYX, COL4A2, TFG, PLOD3, ALDH2, KRT1, FAM184A, PNPLA6, PRKD2, DHCR24, TRA2A, TRAPPC4, RPS23, UGT1A4, ALOX12B, RPS14, FGB, ATP5PB, NDUFA5, RPSA, P3H1, CD63, MRPL50, DNM1, MYO1E, E2F7, CAND1, PSMA5, COPB1, CCDC59, POLR2A, WDR6, ALDH7A1, CYLC1, VRK1, NCAPG, PSMD7, PUF60, NAPA, PFKL, CTBP1, MRPL45, EIF4H, NPM3, MAIP1, KRT9, PLG, UGDH, APOA1, UBE2E2, HBG2, MKRN2, OTUB1, DPM1, KRT17, B2M, SAFB, EIF3G, SFXN1, PFN2, PES1, HSPB1, PHB2, PSMC1, DHX30, SRP54, ACOT7, RPS25, CDK11A, CPSF7, TPM2, C8B, UBE2D3, RUVBL1, PABPN1, PRKRA, MYBBP1A, GDPGP1, DNAJB2, DPM3, NHP2, MSN, FADS1, SYNCRIP, ECM1, PCK2, PPP5C, NUBP2, RSRC1, GARS1, DPY30, TSFM, UMPS, PDCD6IP, SUCLG2, MUCL1, RBM28, MICOS13, PCBP2, RPS24, RPL31, TSLIG3B, RPL24, OSBPL9, TAGLN2, PIGT, MGST3, NOL9, PSMA7, RAP1B, UGP2, AP3S1, SMPDL3B, FMNL1, HEATR1, PSMD4, USP28, HTRA2, CHD2, NT5C2, NFKB2, SF3B2, FAM111A, PAN3, TGM3, MYH10, ETF1, SEPTIN2, MUC4, PRKAG1, USP3, ZCCHC17, ARL6IP4, SLC16A1, RPS9, NOC4L, GNB2, HSD17B4, COXFA4, LAMTOR4, OLA1, RELA, SLC25A3, HNRNPA1, GPX3, GNB4, RPS28, GSTO1, TKT, DNAJC7, SHKBP1, GNAS, NASP, AK6, KRI1, FABP5, LARP4, NIPSNAP2, PAICS, EAF2, MT-ND4L, TUBA3D, MRPL1, STXBP2, HK2, MYO1B, RSL24D1, TAF15, COPS6, URB2, EFCAB3, ARG1, HBB, SEC11A, WDR3, THOC1, SERPINB8, SMARCA4, ELOVL1, FLNA, LSR, NNMT, SRSF10, SEC61B, RAB1B, LOC102724159, PCBP1, RAD50, CD59, ZC3HAV1, GFPT1, EIF4G2, LBR, NEBL, PSMD14, NKAPD1, LLGL1, GNB1, RPL10, APOBEC3C, KRT14, ALDH3A2, PSMF1, NOP9, CD55, RPS15, LUC7L3, U2AF2, MRPL30
